Paper: PMC10733437
Source: Rummagene, which extracts columns of genes from supplementary tables. Genes are given as human symbols even where the study used another organism, and not in the table's order.

Column: fonc-13-1250766.nxml--Unnamed_0
Genes (6): CDKN2A, KDR, KIT, PIK3CA, TP53, VEGFA
